Gene lists read by software from the paper's tables and supplementary files (Rummagene). Names were converted to human gene symbols, whatever the organism studied; row order is not kept.

Genes (464): AAK1 AASDH ABHD18 ABRAXAS1 ACAD9 ACOT13 ACOT9 ADAM15 ADAM19 ADSS2 AFG2A AGO3 AHR AHRR AIMP2 AK3 AKNAD1 AKT3 ALDH7A1 ANKRA2 ANKRD23 AP1S3 APPL1 ARAP3 ARHGAP26 ARL10 ARPC2 ARPC4-TTLL3 ARRDC1 ASB14 ASB3 ASH2L ATAD3B ATG12 BCLAF3 BDH1 BDP1 BPNT1 C2orf15 C2orf42 C2orf68 C2orf69 C3orf38 C8orf44-SGK3 CA5B CASP9 CCDC125 CCDC24 CCNYL1 CCT6A CD302 CD46 CDC25C CDKL3 CDYL CEBPZ CENPA CENPI CENPL CENPU CEP104 CEP43 CEP70 CEP78 CEP97 CERT1 CFAP126 CFAP97 CGAS CHD1 CHM CHTOP CLCC1 CLDN12 CLIP4 CLSTN1 CLTA CNNM3 CNOT9 COA1 COQ2 COQ4 COX18 COX7B COXFA4 CSNK1A1 CTNNA1 CTSB CYCS DAGLB DAP3 DCAF16 DCUN1D4 DDHD2 DDX46 DDX56 DELE1 DENND6A DFFA DHDDS DHFR DHFR2 DMTF1 DNAJC11 DNAJC21 DNM1 DPY19L4 DR1 DTWD2 EFHC1 EIF2AK2 EIF2S3 ELAPOR1 ELF2 EMC1 EMC3 ENAH ENO1 ENSA ENTR1 EXOG EXOSC2 EXOSC3 F11R FAM161A FAM168B FAM20B FAXDC2 FBXL18 FBXL4 FDPS FMC1-LUC7L2 FOXK1 FXN FXR1 GABPB2 GCFC2 GEMIN6 GET4 GGCT GGCX GINM1 GINS4 GK5 GMPS GNB4 GNE GOLGA1 GPBP1L1 GPN2 GPR153 GPR157 GPR75-ASB3 GPSM2 GRSF1 GSTCD GTF2H2 GTPBP10 GTPBP2 GXYLT2 H2AZ2 H6PD HARS1 HAVCR2 HDLBP HFE HINT1 HOOK3 HP1BP3 HPSE HSPA4L HSPD1 HYCC2 ICMT IFT22 IFT25 ING5 INIP INPP5B INTS11 INTS12 INTS15 IPPK IQCB1 IRAK1BP1 ITGB3BP KANSL1L KCTD7 KDELR2 KIAA1143 KIF1B KIF3A KLHL27 KRIT1 KRTCAP2 LAMP2 LARS1 LIMD1 LNPK LRCH3 LRIG2 LRP11 LRRC41 LSM11 LUC7L2 LURAP1L LYRM2 LYRM7 LZIC MAFK MAGT1 MAP6D1 MAPK13 MASP2 MATR3 MCM4 MCUR1 MDM4 MED18 METTL21A METTL2B METTL6 MGAT4A MICAL1 MIER3 MPV17 MRM2 MRNIP MRPL19 MRPL20 MRPL30 MRPS10 MRPS30 MRPS5 MRTO4 MSTO1 MTF2 NAAA NASP NDUFS1 NFE2L2 NFKBIZ NIBAN1 NICN1 NMNAT1 NOCT NOL9 NOM1 NOP14 NSUN3 NSUN4 NTAQ1 NUDC NUDT6 NUF2 NUP133 NUP155 NUP43 NXPE3 ORAI2 ORC2 OSTM1 PABIR3 PAICS PAIP2 PCNX2 PCYOX1L PDCD6 PDCL PDE12 PDLIM7 PECR PEX13 PEX2 PGK1 PHACTR4 PHAX PHF7 PHKA2 PINK1 PLEKHA2 PLPP5 PMF1 PMF1-BGLAP POGZ POLH POLK POLM POLR1E POLR2J2 POLR2J3 POLR3D PPIA PPIE PPIH PPIL3 PPM1K PPP1R12B PPP3CC PPP4R3B PRKAR2A PSMB2 PSPH PTGR1 PTPN14 QSOX2 RAB5A RABGEF1 RAD1 RAD54L RASSF1 RBAK-RBAKDN RBBP4 RBM10 RBM28 RBM5 RBM8A RBMX2 RBSN RCC1 RIF1 RIGI RMND1 RNF115 RNF149 RNPEP RPL30 RPL37A RPL7L1 RPP14 RPS20 RRM2 RRP36 RSBN1L RSPH3 S100PBP SAMD5 SANBR SCAI SCMH1 SCRN1 SEC22C SERBP1 SERINC5 SF3A3 SFT2D2 SGO1 SGTB SH3BP2 SIL1 SLC12A9 SLC16A14 SLC16A4 SLC20A1 SLC20A2 SLC25A27 SLC25A32 SLC25A33 SLC25A38 SLC25A51 SLC26A2 SLC33A1 SLC35E2B SLC35F5 SLC39A8 SLC66A1 SLC6A9 SLC9A7 SMC4 SMIM14 SMPD4 SMU1 SOAT1 SOD2 SPACA9 SPIDR SPTLC1 SRFBP1 SRP9 SS18L2 SSR3 STAG3 STEEP1 STK38 SUMF2 SUN1 SYAP1 SYNC SYNCRIP TAF13 TAF6 TAF8 TAF9 TCEANC2 TCERG1 TERT TFDP2 TFE3 TGOLN2 TIA1 TM4SF19 TMEM131 TMEM156 TMEM192 TMEM44 TMEM63A TOR1AIP1 TRAF2 TRAF3IP2 TRIM35 TRIM56 TRMT10B TRMT13 TRMT2B TSLIG1 TTC39B TTLL3 TXNDC15 TYW5 UBE2D4 UBXN2A UBXN7 UGGT1 UPK3BL1 UPP1 USP1 USP33 USP39 USP4 VDAC1 VHL VOPP1 VPS41 VPS72 WDR12 WDR26 WDR31 WDR6 WDSUB1 XIAP XKR6 XRCC2 XYLB YIPF4 YY1AP1 ZBTB24 ZBTB35 ZBTB8A ZDHHC4 ZMYM1 ZNF12 ZNF142 ZNF250 ZNF346 ZNF367 ZNF621 ZNF638 ZNF639 ZNF655 ZNG1B ZSCAN9 ZXDC ZYG11A ZYG11B
Column: pone.0213047.s002.xlsx-Sheet1-Gene_with_RNA_editing
Caption: 305 genes were edited in BEP2D, BERP35T1 and BERP35T4 cell lines (Fig 2D and **S2 Table**)  Genes with RNA editing sites (sheet 1) and genes with tissue-specific RNA editing sites (sheet 2).(XLSX)  Click here for additional data file

Genes (410): AAK1 ABHD18 ABLIM3 ACOT9 ADAM19 ADAMTS13 ADD2 ADRA1B ADSS2 AFG2A AHR AHRR AK3 AKNAD1 ANKAR ANKRA2 ANXA1 AP1S3 APPL1 ARHGAP26 ARHGEF37 ARL10 ARPC4-TTLL3 ARSD ASB14 ASH2L ATG12 ATG7 ATOX1 AUH BAZ1B BCAP29 BDP1 BPNT1 C1orf159 C1orf50 C2orf15 C2orf68 C6orf132 C6orf141 C8orf44-SGK3 CA5B CAMLG CCDC120 CCDC125 CCDC25 CCDC51 CCL28 CCNYL1 CCT6A CCZ1 CD302 CD46 CDC25C CDKL3 CDYL CEBPZ CENPI CENPU CEP104 CEP43 CEP78 CEP97 CFAP126 CGAS CHD1 CHTOP CKAP2L CLCC1 CLDN12 CLTA COL4A5 COPS5 COQ4 COX18 CRCP CTNNB1 CTSB CYCS DAP3 DCAF1 DCAF16 DDHD2 DDX46 DDX56 DFFA DHDDS DHFR DHFR2 DMTF1 DNAI3 DNAJC11 DNAJC21 DPY19L4 DTWD2 EEF1D EFHC1 EIF2AK2 EMB EMC1 EMC3 ENSA EOGT EPDR1 EXOSC2 F11R FAM161A FAM20B FAM53C FANCD2 FBXL18 FBXL4 FDPS FHDC1 FLNB FPGS GABPB2 GATB GCFC2 GET4 GFM2 GGCX GINM1 GINS4 GK5 GMPS GNB4 GNE GPN2 GPR141 GPR157 GPSM2 GRSF1 GSR GSTCD GTPBP10 H2AZ2 H6PD HBEGF HINT1 HOOK3 HP1BP3 HPSE HSPA4L HSPD1 HYCC2 IARS1 IFT22 IFT25 IL17RC INIP INTS11 INTS12 INTS15 IQCB1 IRAK1BP1 ITGB3BP KIAA1143 KLHL27 KRIT1 LAMTOR3 LARS1 LDLRAP1 LIMD1 LRIG2 LRSAM1 LSG1 LSM11 LYRM2 LYRM7 LZIC MACC1 MAFK MAGT1 MAP7D3 MASP2 MATR3 MCOLN3 MCUR1 MDM4 MECR MED18 METTL25B METTL27 METTL2B METTL6 METTL8 MICAL1 MICOS10 MICOS10-NBL1 MIER3 MKNK1 MKRN2OS MORN1 MPV17 MRNIP MRPL19 MRPL30 MRPS25 MRPS5 MRTO4 MSANTD3-TMEFF1 MSTO1 MTA3 NASP NDUFAF6 NDUFS1 NIBAN1 NMNAT1 NOL9 NOM1 NOP14 NSUN3 NT5DC4 NUF2 NUP155 NUP43 NUTM2G NXPE3 OGDH ORC2 OSGEPL1 OSTM1 PABIR3 PABPC1 PAICS PARP12 PCBD2 PCDHA1 PCDHA10 PCDHA11 PCDHA12 PCDHA13 PCDHA2 PCDHA3 PCDHA4 PCDHA5 PCDHA6 PCDHA7 PCDHA8 PCDHA9 PCDHAC1 PCDHAC2 PCMTD1 PCNX2 PCYOX1L PCYT1A PDCD6 PDCL PECR PEX13 PHACTR4 PHAX PHC3 PHF7 PLEKHA2 POGZ POLH POLK POLM POLR1A POLR2J2 POLR2J3 POLR3D POPDC1 PPIA PPP1R42 PPWD1 PRDM5 PRELID2 PRIMPOL PRKAR2A PRKDC PRKRA PSMB2 PSPH PTGR1 PTPN14 PURB RAB1A RABEPK RAD1 RAET1E RASSF1 RBBP4 RBM28 RBM5 RBM8A RBSN RCAN3 RCC1 RIF1 RIGI RNASEH1 RNF115 RNF207 RNPEP RPL30 RPL34 RPL37 RPL37A RPL7L1 RRP36 RSBN1L RSPH3 RTN4IP1 SANBR SEC22C SERBP1 SETX SFT2D1 SFT2D2 SGTB SH3BP2 SHARPIN SHC1 SIL1 SLC12A9 SLC16A4 SLC20A1 SLC20A2 SLC22A4 SLC25A27 SLC26A2 SLC2A9 SLC33A1 SLC35A3 SLC35E2B SLC35F5 SLC51A SLC9A7 SMIM14 SMPD4 SNRPG SOAT1 SOD2 SPATS2L SPIDR SPTLC1 SRD5A1 SRFBP1 SRP9 SRPK1 SS18L2 SSR3 ST3GAL3 STEEP1 STX12 SUMF2 SUN1 SYAP1 SYNC TAB3 TAF13 TAF6 TAF8 TARDBP TBCCD1 TCEANC2 TCERG1 TFDP2 TFE3 TM4SF19 TMED4 TMEFF1 TMEM154 TMEM192 TMEM40 TMEM44 TRAF2 TRIM35 TRIM56 TRIP12 TRMT13 TRMT2B TSEN2 TTC39B TTLL3 TXNDC5 UBE2D3 UBXN7 UGGT1 UPK3BL1 UPP1 URGCP URGCP-MRPS24 USP39 USP4 VHL VOPP1 VPS41 VWDE WDR12 WDR31 XIAP XKR6 XRCC2 XYLB YIPF4 ZBTB24 ZBTB35 ZDHHC3 ZMYM1 ZNF346 ZNF367 ZNF621 ZNF639 ZNF655 ZNG1B ZYG11B
Column: pone.0213047.s002.xlsx-Sheet1-Unnamed_1

Genes (293): ABHD18 ACOT9 ADAM15 ADAM19 ADD2 AFG2A AGO3 AKNAD1 ANKRD18A ANXA1 AP1S3 APPL1 ARHGAP29 ARL10 ARPC1A ARSD ASB14 ATAD3B BCAP29 BDP1 BICRAL BMPR2 BPNT1 C2orf15 C2orf68 C6orf132 CAMLG CASP9 CCDC120 CCDC125 CCDC24 CCDC88A CCL28 CCNYL1 CCT6A CD302 CD46 CDKL3 CENPI CENPU CEP104 CEP43 CEP78 CGAS CHTOP CLCC1 CLDN12 CLTA COQ4 COX18 CRCP CTSB CYCS CYRIB DAP3 DCAF16 DCTN4 DDHD2 DDX56 DFFA DHFR2 DNAI3 DNAJC21 DPY19L4 DSCC1 DTWD2 EFHC1 EIF2AK2 EIF2S3 EMC1 EMC3 ENSA EPB41L2 EXOSC2 F11R FAM161A FAM20B FBXL18 FBXL4 FDPS FHDC1 FN1 GCFC2 GEMIN6 GET4 GGCX GINS4 GK5 GMPS GNE GPN2 GPR153 GPR157 GPSM2 GTF2H2C GTPBP10 H2AZ2 HAUS3 HINT1 HOOK3 HP1BP3 HSF1 HSPA4L HYCC2 ICMT INIP INTS11 IQCB1 IRAK1BP1 KIAA1143 KLHL27 LAMTOR3 LARS1 LDLRAP1 LIMD1 LRCH3 LRP11 LSG1 LYRM2 LYRM7 MACC1 MAFK MAP7D3 MASP2 MATR3 MCM4 MCOLN3 MCUR1 MDM4 MED18 METTL14 METTL2B METTL6 METTL8 MICAL1 MICOS10 MICOS10-NBL1 MPV17 MRNIP MRPL19 MRPL30 MRPS21 MRPS30 MRPS5 MRTO4 MSANTD3-TMEFF1 MST1R MSTO1 MZT2A NAA50 NASP NDUFS1 NIBAN1 NMNAT1 NOM1 NSUN3 NUP155 NUP43 ORC1 ORC2 PAICS PCNX2 PDCL PDE12 PEX13 PHACTR4 PHAX PHF7 PLEKHA2 POLH POLK POLM POLN POLR1A POLR2J2 POLR2J3 POPDC1 PPIA PPIH PRELID2 PRIMPOL PRKAR2A PRKRA PRKX PSMA5 PSMB2 PTGR1 PTPN14 PUM3 RABEPK RAD1 RAET1E RASEF RASSF1 RBBP4 RBM5 RBM8A RBSN RCAN3 RCC1 RIF1 RIGI RMI1 RNF149 RPL30 RPL34 RPL37 RPL37A RPL7L1 RRP36 RSBN1L RSPH3 RTN4IP1 SANBR SCAI SCMH1 SEC22C SERINC2 SETX SFT2D2 SGTB SH3BP2 SHARPIN SIL1 SLC12A9 SLC20A2 SLC25A27 SLC26A2 SLC35E2B SLC35F5 SLC6A9 SLC9A7 SMPD4 SNRNP40 SOAT1 SPTLC1 SRFBP1 SRP9 SRPK1 SS18L2 SSR3 STEEP1 SULT1B1 SUMF2 SUN1 SYNC TAF13 TAF8 TCERG1 TFDP2 TM4SF19 TMED4 TMEFF1 TMEM14A TMEM154 TMEM192 TMEM44 TPMT TRAF2 TRIM56 TRMT13 TRMT2B TTF2 TXNDC5 UBXN7 UGGT1 UPK3BL1 UPP1 USP39 USP4 VHL VOPP1 VPS41 WDR12 WDR31 XIAP XKR6 XRCC2 XYLB YIPF4 ZBTB24 ZMYM1 ZNF12 ZNF124 ZNF142 ZNF169 ZNF621 ZNF655 ZNF789 ZNG1B ZNHIT6 ZSCAN9 ZYG11B
Column: pone.0213047.s002.xlsx-Sheet1-Unnamed_2

Genes (410): AAK1 AASDH ABHD18 ABRAXAS1 ACAD9 ACOT13 ACOT9 ADAM15 AFG2A AGO3 AHR AIMP2 AK3 AKNAD1 AKT3 ALDH7A1 ANKRA2 ANKRD23 AP1S3 ARAP3 ARHGAP26 ARL10 ARPC2 ARPC4-TTLL3 ARRDC1 ASB3 ASH2L ATAD3B ATG12 BCLAF3 BDH1 BDP1 BPNT1 C2orf15 C2orf42 C2orf68 C2orf69 C3orf38 C8orf44-SGK3 CA5B CASP9 CCDC125 CCNYL1 CCT6A CDC25C CDYL CEBPZ CENPA CENPL CENPU CEP104 CEP43 CEP70 CEP78 CEP97 CERT1 CFAP126 CFAP97 CGAS CHM CHTOP CLCC1 CLIP4 CLSTN1 CLTA CNNM3 CNOT9 COA1 COQ2 COQ4 COX18 COX7B COXFA4 CSNK1A1 CTNNA1 CTSB CYCS DAGLB DAP3 DCAF16 DCUN1D4 DDHD2 DDX46 DELE1 DENND6A DFFA DHFR DMTF1 DNAJC11 DNAJC21 DNM1 DPY19L4 DR1 DTWD2 EIF2AK2 ELAPOR1 ELF2 EMC1 EMC3 ENAH ENO1 ENSA ENTR1 EXOG EXOSC2 EXOSC3 F11R FAM161A FAM168B FAM20B FAXDC2 FBXL18 FBXL4 FDPS FMC1-LUC7L2 FOXK1 FXN FXR1 GABPB2 GCFC2 GEMIN6 GET4 GGCT GGCX GINS4 GK5 GMPS GNB4 GNE GOLGA1 GPBP1L1 GPN2 GPR157 GPR75-ASB3 GRSF1 GSTCD GTF2H2 GTPBP2 GXYLT2 H2AZ2 H6PD HARS1 HAVCR2 HDLBP HFE HINT1 HOOK3 HP1BP3 HPSE HSPA4L HSPD1 HYCC2 ICMT IFT22 IFT25 ING5 INIP INPP5B INTS11 INTS12 INTS15 IPPK IQCB1 IRAK1BP1 ITGB3BP KANSL1L KCTD7 KDELR2 KIAA1143 KIF1B KIF3A KLHL27 KRTCAP2 LAMP2 LARS1 LIMD1 LNPK LRCH3 LRIG2 LRP11 LRRC41 LSM11 LUC7L2 LURAP1L LYRM7 LZIC MAGT1 MAP6D1 MAPK13 MASP2 MCM4 MCUR1 MDM4 METTL21A METTL2B METTL6 MGAT4A MPV17 MRM2 MRPL19 MRPL20 MRPL30 MRPS10 MRPS30 MRPS5 MRTO4 MSTO1 MTF2 NAAA NASP NDUFS1 NFE2L2 NFKBIZ NIBAN1 NICN1 NMNAT1 NOCT NOL9 NOM1 NSUN3 NSUN4 NTAQ1 NUDC NUDT6 NUF2 NUP133 NUP155 NUP43 NXPE3 ORAI2 ORC2 OSTM1 PABIR3 PAICS PAIP2 PCNX2 PCYOX1L PDCL PDE12 PDLIM7 PECR PEX13 PEX2 PGK1 PHACTR4 PHAX PHF7 PHKA2 PINK1 PLEKHA2 PLPP5 PMF1 PMF1-BGLAP POGZ POLH POLK POLR1E POLR2J3 POLR3D PPIE PPIH PPIL3 PPM1K PPP1R12B PPP3CC PPP4R3B PSMB2 PSPH PTGR1 PTPN14 QSOX2 RAB5A RABGEF1 RAD1 RAD54L RASSF1 RBAK-RBAKDN RBBP4 RBM10 RBM28 RBM5 RBM8A RBMX2 RBSN RMND1 RNF115 RNF149 RNPEP RPL37A RPL7L1 RPP14 RPS20 RRM2 RRP36 RSBN1L RSPH3 S100PBP SAMD5 SANBR SCAI SCMH1 SCRN1 SEC22C SERBP1 SERINC5 SF3A3 SFT2D2 SGO1 SGTB SH3BP2 SLC12A9 SLC16A14 SLC16A4 SLC20A1 SLC20A2 SLC25A32 SLC25A33 SLC25A38 SLC25A51 SLC26A2 SLC33A1 SLC35E2B SLC35F5 SLC39A8 SLC66A1 SMC4 SMIM14 SMPD4 SMU1 SOD2 SPACA9 SPIDR SPTLC1 SRP9 SS18L2 SSR3 STAG3 STEEP1 STK38 SUMF2 SUN1 SYAP1 SYNC SYNCRIP TAF13 TAF6 TAF9 TCEANC2 TCERG1 TERT TFDP2 TFE3 TGOLN2 TIA1 TM4SF19 TMEM131 TMEM156 TMEM192 TMEM63A TOR1AIP1 TRAF2 TRAF3IP2 TRIM35 TRIM56 TRMT10B TRMT2B TSLIG1 TTC39B TTLL3 TXNDC15 TYW5 UBE2D4 UBXN2A UBXN7 UGGT1 UPP1 USP1 USP33 USP39 USP4 VDAC1 VHL VOPP1 VPS72 WDR12 WDR26 WDR6 WDSUB1 XIAP XKR6 XRCC2 XYLB YIPF4 YY1AP1 ZBTB35 ZBTB8A ZDHHC4 ZMYM1 ZNF142 ZNF250 ZNF346 ZNF367 ZNF621 ZNF638 ZNF655 ZNG1B ZSCAN9 ZXDC ZYG11A ZYG11B
Column: pone.0213047.s002.xlsx-Sheet2-Gene_with_tissue-specific_RNA_editing

Genes (291): ABHD18 ABLIM3 ADAM19 ADAMTS13 ADRA1B AFG2A AHR AK3 ANKAR ANKRA2 AP1S3 ARHGEF37 ARL10 ARSD ASH2L ATG7 ATOX1 AUH BAZ1B BCAP29 BDP1 BPNT1 C1orf159 C1orf50 C2orf15 C6orf132 C6orf141 C8orf44-SGK3 CAMLG CCDC120 CCDC125 CCDC25 CCDC51 CCL28 CCZ1 CDC25C CEBPZ CENPI CENPU CEP78 CKAP2L CLDN12 COL4A5 COPS5 COQ4 COX18 CRCP CTNNB1 DAP3 DCAF1 DCAF16 DDX46 DFFA DHDDS DHFR DHFR2 DMTF1 DNAJC11 DNAJC21 DPY19L4 DTWD2 EEF1D EFHC1 EIF2AK2 EMB EMC1 ENSA EOGT EPDR1 F11R FAM161A FAM20B FAM53C FANCD2 FBXL4 FDPS FHDC1 FLNB FPGS GABPB2 GATB GFM2 GINS4 GK5 GNB4 GPR141 GPR157 GRSF1 GSR GSTCD GTPBP10 H2AZ2 H6PD HBEGF HOOK3 HP1BP3 HPSE HSPA4L HYCC2 IARS1 IFT22 IFT25 IL17RC INIP INTS12 INTS15 IQCB1 IRAK1BP1 KIAA1143 LARS1 LIMD1 LRIG2 LRSAM1 LSM11 LYRM2 LYRM7 MACC1 MAFK MASP2 MATR3 MCUR1 MDM4 MECR METTL25B METTL27 METTL2B METTL6 METTL8 MICAL1 MICOS10 MICOS10-NBL1 MKNK1 MKRN2OS MORN1 MPV17 MRPL30 MRPS25 MSANTD3-TMEFF1 MSTO1 MTA3 NDUFAF6 NDUFS1 NOL9 NSUN3 NT5DC4 NUP155 NUP43 NUTM2G OGDH ORC2 OSGEPL1 PABIR3 PABPC1 PARP12 PCBD2 PCDHA1 PCDHA10 PCDHA11 PCDHA12 PCDHA13 PCDHA2 PCDHA3 PCDHA4 PCDHA5 PCDHA6 PCDHA7 PCDHA8 PCDHA9 PCDHAC1 PCDHAC2 PCMTD1 PCNX2 PCYT1A PDCL PECR PEX13 PHACTR4 PHAX PHC3 POGZ POLH POLK POLM POLR1A POLR2J3 POPDC1 PPIA PPP1R42 PPWD1 PRDM5 PRIMPOL PRKDC PRKRA PSMB2 PSPH PTGR1 PURB RAB1A RAD1 RASSF1 RBBP4 RBSN RCAN3 RCC1 RIF1 RNASEH1 RNF207 RNPEP RPL30 RPL34 RPL37 RPL37A RPL7L1 RRP36 RSBN1L SANBR SEC22C SERBP1 SETX SFT2D1 SGTB SH3BP2 SHC1 SIL1 SLC12A9 SLC16A4 SLC20A2 SLC22A4 SLC25A27 SLC2A9 SLC33A1 SLC35A3 SLC35E2B SLC35F5 SLC51A SMIM14 SNRPG SOAT1 SOD2 SPATS2L SPIDR SPTLC1 SRD5A1 SRFBP1 SS18L2 ST3GAL3 STX12 SUMF2 SYNC TAB3 TAF8 TARDBP TBCCD1 TCEANC2 TCERG1 TFE3 TM4SF19 TMED4 TMEFF1 TMEM154 TMEM40 TRAF2 TRIM35 TRIM56 TRIP12 TRMT2B TSEN2 TXNDC5 UBE2D3 UBXN7 UGGT1 UPP1 URGCP URGCP-MRPS24 USP4 VOPP1 VWDE WDR12 WDR31 XIAP XRCC2 XYLB YIPF4 ZBTB24 ZBTB35 ZDHHC3 ZMYM1 ZNF346 ZNF367 ZNF639 ZNF655
Column: pone.0213047.s002.xlsx-Sheet2-Unnamed_1

Genes (154): ABHD18 AGO3 ANKRD18A AP1S3 ARHGAP29 ARL10 ARPC1A ATAD3B BICRAL BMPR2 CAMLG CASP9 CCDC24 CCDC88A CCL28 CDKL3 CEP43 CEP78 CLDN12 CLTA COQ4 CRCP CYCS CYRIB DAP3 DCAF16 DCTN4 DDX56 DNAI3 DNAJC21 DSCC1 DTWD2 EFHC1 EIF2AK2 EMC3 ENSA EPB41L2 EXOSC2 FAM161A FDPS FHDC1 FN1 GCFC2 GEMIN6 GET4 GINS4 GK5 GNE GPN2 GPR153 GTF2H2C GTPBP10 HAUS3 HINT1 HOOK3 HP1BP3 HSF1 HSPA4L INIP IQCB1 KLHL27 LARS1 LRP11 LYRM7 MAP7D3 MATR3 MCOLN3 MED18 METTL14 MICAL1 MICOS10 MICOS10-NBL1 MRPL19 MRPS21 MRPS30 MSANTD3-TMEFF1 MST1R MSTO1 MZT2A NAA50 NDUFS1 NSUN3 NUP43 ORC1 ORC2 PDE12 PEX13 POLH POLK POLN POLR1A POLR2J2 PRIMPOL PRKRA PRKX PSMA5 PTPN14 PUM3 RASEF RASSF1 RBBP4 RBM5 RBM8A RMI1 RPL34 RPL37 RRP36 RTN4IP1 SANBR SCAI SEC22C SERINC2 SH3BP2 SIL1 SLC25A27 SLC35E2B SLC35F5 SLC6A9 SMPD4 SNRNP40 SPTLC1 SRPK1 SS18L2 SULT1B1 SUMF2 SUN1 SYNC TCERG1 TFDP2 TM4SF19 TMEFF1 TMEM14A TMEM154 TMEM192 TPMT TRAF2 TRIM56 TTF2 TXNDC5 UPK3BL1 UPP1 VOPP1 VPS41 XIAP XKR6 ZBTB24 ZNF12 ZNF124 ZNF142 ZNF169 ZNF621 ZNF789 ZNHIT6 ZSCAN9
Column: pone.0213047.s002.xlsx-Sheet2-Unnamed_2

Genes (390): AARS1 ABCF2 ABCG1 ABHD16B ACBD6 ADGRA2 ADGRB2 ADGRF4 ADM2 ADRA1B AGPAT5 AHDC1 ALDH1L2 AMIGO2 AP2A2 APLN APOL6 ARFGEF3 ARHGAP4 ARHGAP44 ARHGEF37 ARRDC3 ARSA ASAH1 ASNS ATF3 ATP2A3 ATP6V1B2 ATP6V1C1 BBC3 BCAR1 BCL2L14 BIRC3 BLTP3A BNIP3L BOLA1 BST2 C1GALT1C1 C1orf226 C5AR1 CAP1 CAPN15 CAV1 CBS CCDC34 CCL22 CCL5 CCNO CD22 CD55 CDC42EP1 CDCA2 CEBPB CEBPG CHAC1 CHGB CHLSN CHMP7 CHORDC1 CHRFAM7A CHST12 CHST6 CLDN4 CLGN CLPB CLPTM1 CMPK2 CMTM1 COX19 CPNE4 CPTP CRTC1 CTSB CTSD CYFIP2 CYSRT1 DCAF15 DDIT3 DDIT4 DDX60 DHRS2 DNAJA1 DPYSL2 DRAXIN DSG3 DUSP4 EEF1A2 ENTPD4 EPPK1 EPSTI1 ERF ERFE ERI1 ERN1 ERRFI1 EXT1 EXTL3 F3 FAM110A FAM111B FAM25C FAM3A FAM50B FBLN2 FBN2 FBXW5 FBXW9 FDFT1 FGF2 FOXC2 FOXQ1 FUT1 GADD45A GAS1 GDA GDF15 GJA1 GLRB GLTPD2 GNAO1 GPT2 GRAMD4 GRK2 GSR GSTM4 GTF2E2 H1-0 H1-10 H1-2 H1-3 H1-5 H2AC11 H2AC18 H2AC19 H2AC6 H2AJ H2BC17 H2BC21 H4C14 H4C15 H4C4 HDAC9 HELZ2 HHIP HLA-B HMX2 HNRNPD HOOK1 HOXB9 HOXD8 HPCAL4 HPSE HSPA8 ID1 IER2 IFI27 IFI44L IFI6 IFIT5 IGF2 IL1B IL32 INA INHBB INHBE IRF2BPL IRF7 IRF9 IRS2 ISG15 ITGA2 ITGA2B ITGB6 JDP2 JMY JUNB KCNAB2 KCNG1 KCTD9 KDM5C KIF21B KIF26A KLF11 KLF4 KRCC1 KRT6A KRT6C LAMP3 LAPTM4B LAPTM5 LCP1 LDHA LEPROTL1 LIMCH1 LMO4 LMX1B LRRC75B LURAP1L LYPD6B MAD2L2 MAOA MAP1B MAP1LC3B2 MAP1S MAP2 MAPRE3 MARCKSL1 MDK MFAP3L MFHAS1 MGAT2 MID1IP1 MIF MLLT1 MME MOCOS MRPL57 MSMO1 MTMR9 MTUS1 MX1 MX2 MYEOV MYO1F N4BP3 NAGS NALF2 NAT1 NCOA7 NDOR1 NDUFB11 NEBL NEURL1B NFIL3 NGFR NIBAN1 NKAP NNMT NOTCH1 NPTXR NUBP2 NUP35 NUPR1 OAS3 OASL OGFR OTUD6B PADI3 PALM PAQR8 PAX7 PCDHB5 PCK2 PEX39 PFKFB4 PID1 PIF1 PIGQ PIM3 PKIA PKIB PLAAT4 PLEKHA4 PLEKHF1 PLS3 PLSCR4 POTEG PPDPF PPM1E PPP1R15A PPP1R16B PPP1R3B PPP2R2A PRR12 PRSS16 PSAT1 PSD3 PSPH PTHLH PTK2B PWWP2B PXK PYCARD RAB40C RBCK1 RBIS RBM42 RELB REPIN1 RGPD5 RGS19 RIGI RIMS3 RNF208 RPL39L RPL8 RPS15 RSAD2 RTN4R SACS SAMD9L SART1 SC5D SCARA3 SCARB1 SCRIB SDCBP SELENBP1 SEMA6B SERPINE1 SESN2 SGPP2 SH2D4A SH3BP2 SHANK2 SHISA9 SLC13A3 SLC1A4 SLC22A15 SLC25A32 SLC39A14 SLC43A2 SLC6A17 SLC6A9 SLC7A11 SLCO2A1 SLFN5 SMAD9 SNAPC4 SPACA9 SPOCK1 SPX ST3GAL5 STC2 STOX1 STRA6 STXBP1 SULT1B1 SV2A SVEP1 SYT8 TEDC1 TEDC2 TFRC TIMP3 TLE2 TLE3 TM4SF1 TMEM259 TNFRSF10A TNFRSF10D TNFRSF9 TNFSF15 TNKS TNNT1 TONSL TOX2 TP53I11 TRABD TRANK1 TRIB2 TRIB3 TRIM22 TSC22D3 TSC22D4 TTBK2 TXNIP UBALD2 UBE2L6 ULBP1 USP18 UTS2B VIP WDR31 XBP1 XPO7 ZBED2 ZBED3 ZBTB16 ZC3H6 ZNF141 ZNF205 ZNF385B ZNF430 ZNF598 ZNF688 ZNF768 ZNF777 ZNF865 ZNHIT2
Column: pone.0213047.s003.xlsx-Sheet3-Differentially_expression_genes_between_BERP35T1_and_BERP35T4
Caption: affects transcription activity, we identified differentially expressed genes (DEGs) by performing Cuffdiff program [17] (**S3 Table**)  Differentially expressed genes.(XLSX)  Click here for additional data file

Genes (283): AARS2 ABCB1 ABL1 ACVR1B ADAM10 ADCY1 ADORA2A AFDN AHNAK2 AJUBA AK9 AKAP9 AKT1 AMPH ANAPC1 ANKRD12 APAF1 APC AR ARHGAP32 ARHGAP35 ARHGEF6 ARID1A ARID2 ARID5B ASPM ASXL1 ATG13 ATM ATR ATRX AXIN2 B2M BAP1 BARD1 BCLAF1 BCOR BLM BLTP1 BLTP3B BRAF BRCA1 BRCA2 BUB1B CAD CARM1 CASP8 CAST CBFB CCAR1 CCND1 CDC73 CDH1 CDK12 CDKN1A CDKN1B CDKN2A CEBPA CFH CHD4 CHD8 CHEK2 CIC CLIP1 CLTC CLTCL1 COL18A1 CRTC1 CRTC3 CSDE1 CTCF CTNNB1 CTNND1 CTTN CUL1 CYLD DDX5 DHX9 DICER1 DMD DNMT3A DOCK2 EEF1A1 EGFR EIF4A2 ELF3 EP300 ERBB2 ERBIN ERCC2 ESR1 EWSR1 EZH2 FANCA FBN2 FBXO11 FBXW7 FES FGFR2 FGFR3 FLT3 FN1 FOXA1 FOXA2 GATA3 GNAI1 GNAS GOLGA5 GOT2 GPHN GPS2 GTF2H1 H3-5 HGF HLA-A HLA-B HMGXB4 HRAS HSP90AB1 HSPA8 HUWE1 IDH1 IDH2 IRS2 ITGA6 JAK2 KALRN KDM5C KDM6A KEAP1 KIFC3 KIT KMT2A KMT2C KRAS LCP1 LEPR LIFR LPP LRRK2 LUM LYN LZTR1 MAP2K4 MAP3K1 MAP3K3 MAP3K4 MAPK8IP1 MAST2 MATK MAX MDC1 MECOM MED12 MED13 MED17 MEF2A METTL14 MLLT10 MLLT3 MMP2 MN1 MSN MST1 MTOR MYB MYH9 NAV3 NBPF10 NCOA3 NCOA4 NCOR1 NCOR2 NEB NEDD4L NF1 NFE2L2 NIN NLRP3 NONO NOTCH1 NPM1 NR1H2 NR4A2 NRAS NSD1 NSD2 NSD3 NUMA1 NUP214 NUP93 NUP98 PABPC1 PBRM1 PCM1 PDGFRA PHF6 PHLDA1 PIK3CA PIK3CB PIK3CG PIK3R1 PIP5K1A PLCG1 PLEC POTEF PPP2R1A PRKAR1A PRKCD PRPF8 PSEN1 PTEN PTPN11 RAC1 RAD21 RANBP2 RANBP3 RASA1 RB1 RBMX RHEB RHOA RNF213 RNF43 RPGR RPL22 RPL5 RPSA2 RUNX1 RXRA SETD2 SF3B1 SGK1 SIN3A SMAD2 SMAD4 SMARCA4 SMC1A SMC3 SOS1 SOX17 SPATA6 SPEN SPOP STAG2 STAT3 STK11 SUZ12 SYNE1 TAF1 TBL1XR1 TBX3 TCF12 TCF7 TCF7L2 TET2 TFDP1 TGFBR2 TJP2 TOM1 TOP3A TP53 TP53BP1 TPR TRIM7 TRIO TRIP11 TSC2 TUBA1A TXNIP U2AF1 VHL WRN WT1 ZFHX3 ZFP36L1 ZFP36L2 ZMYM2 ZNF132 ZNF300 ZNF814 ZNF844 ZNF91
Column: pone.0213047.s005.xlsx-Sheet1-Oncogenes_used_in_this_study
Caption: editing in malignantly transformed cell lines, we investigated 285 oncogenes from previous studies [35] (**S5 Table**)  Oncogenes used in this study.(XLSX)  Click here for additional data file

Paper: PMC6546236
